Gene lists read by software from the paper's tables and supplementary files (Rummagene). Names were converted to human gene symbols, whatever the organism studied; row order is not kept.

Genes (171): AACS ABCB9 ACAD10 ACADS ADGRD1 ALDH2 ANAPC5 ANHX ANKLE2 ARL6IP4 ATP6V0A2 B3GNT4 BCL7A BICDL1 BRI3BP C12orf43 CABP1 CAMKK2 CCDC60 CCDC62 CCDC92 CDK2AP1 CFAP251 CFAP73 CHFR CIT CLIP1 COQ5 COX6A1 DDX51 DDX54 DDX55 DENR DHX37 DIABLO DNAH10 DRC10 DTX1 DYNLL1 EIF2B1 EP400 ERP29 FBRSL1 FBXO21 FBXW8 FZD10 GALNT9 GATC GCN1 GLT1D1 GOLGA3 GTF2H3 HCAR1 HCAR2 HCAR3 HECTD4 HIP1R HNF1A HPD HRK HSPB8 IL31 KDM2B KMT5A KNTC1 KSR2 LHX5 LRCOL1 LRRC43 MAP1LC3B2 MAPKAPK5 MED13L MLEC MLXIP MMP17 MORN3 MPHOSPH9 MSI1 MTRFR NAA25 NCOR2 NOC4L NOS1 OAS1 OAS2 OAS3 OASL OGFOD2 ORAI1 P2RX2 P2RX4 P2RX7 PEBP1 PGAM5 PITPNM2 PIWIL1 PLA2G1B PLBD2 POLE POP5 PRKAB1 PSMD9 PTPN11 PUS1 PXMP2 PXN RAB35 RAN RASAL1 RBM19 RFC5 RFLNA RHOF RILPL1 RILPL2 RIMBP2 RITA1 RNF10 RNF34 RNFT2 RPH3A RPL6 RPLP0 RSRC2 SBNO1 SCARB1 SDS SDSL SETD1B SFSWAP SIRT4 SLC15A4 SLC8B1 SNRNP35 SPPL3 SPRING1 SRRM4 SRSF9 STX2 SUDS3 TAOK3 TBX3 TBX5 TCTN2 TESC TMED2 TMEM116 TMEM120B TMEM132B TMEM132C TMEM132D TMEM233 TPCN1 TRAFD1 TRIAP1 UBC ULK1 UNC119B VPS33A VPS37B VSIG10 WSB2 ZCCHC8 ZNF10 ZNF140 ZNF26 ZNF268 ZNF605 ZNF664 ZNF84 ZNF891
Column: Table_5.xlsx-C1_del_genes_conf_90-12q24_31
Caption: Through the description of the entire cluster of CNV landscapes ( Figure **5**)  Click here for additional data file

Genes (161): ADGRB3 AFG1L AK9 AKIRIN2 AMD1 ANKRD6 ARMC2 ASCC3 ATG5 B3GAT2 BACH2 BCKDHB BEND3 C6orf163 CASP8AP2 CCN6 CCNC CD109 CD164 CD24 CDC40 CDC50A CDK19 CEP162 CEP57L1 CFAP206 CGA CGAS CNR1 COL12A1 COL19A1 COL9A1 COQ3 COX7A2 CYB5R4 DDO DDX43 DOP1A DPPA5 EEF1A1 ELOVL4 EPHA7 FAM135A FAM229B FAXC FBXL4 FHL5 FIG4 FILIP1 FOXO3 FUT9 FYN GABRR1 GABRR2 GJA10 GJB7 GPR6 GPR63 GRIK2 GTF3C6 HACE1 HDAC2 HMGN3 HS3ST5 HTR1B HTR1E IBTK IMPG1 IRAK1BP1 KCNQ5 KHDC1 KHDC1L KHDC3L KLHL32 LAMA4 LCA5 LIN28B LMBRD1 LYRM2 MANEA MAP3K7 MARCKS MCHR2 MDN1 ME1 MEI4 METTL24 MICAL1 MMS22L MRAP2 MTO1 MTRES1 MYO6 NDUFAF4 NR2E1 NT5E OGFRL1 OOEP ORC3 OSTM1 PDSS2 PGM3 PHIP PM20D2 PNISR PNRC1 POPDC1 POPDC3 POU3F2 PPIL6 PRDM1 PRDM13 PREP PRSS35 QRSL1 RARS2 REV3L RFPL4B RIMS1 RIPPLY2 RNGTT RPF2 RRAGD RTN4IP1 RWDD2A SCML4 SDHAF4 SEC63 SENP6 SESN1 SH3BGRL2 SIM1 SLC16A10 SLC17A5 SLC22A16 SLC35A1 SLC60A2 SMAP1 SMIM8 SMPD2 SNAP91 SNX14 SNX3 SOBP SPACA1 SRSF12 SYNCRIP TBX18 TENT5A TPBG TRAF3IP2 TSTD3P TTK TUBE1 UBE2J1 UBE3D UFL1 USP45 WASF1 ZBTB24 ZNF292
Column: Table_5.xlsx-C1_del_genes_conf_90-6q21
Caption: Through the description of the entire cluster of CNV landscapes ( Figure **5**)  Click here for additional data file

Genes (161): ABCB8 ABCF2 ACTR3B ACTR3C ADCK2 AGAP3 AGK AOC1 ARHGEF35 ARHGEF5 ASB10 ASIC3 ATG9B ATP6V0A4 ATP6V0E2 BRAF C7orf33 CASP2 CDK5 CHPF2 CLCN1 CLEC2L CLEC5A CNPY1 CNTNAP2 CRYGN CTAGE15 CTAGE4 CTAGE6 CTAGE8 CUL1 DENND11 DENND2A DNAJB6 DPP6 DRC11L DYNC2I1 EN2 EPHA1 EPHB6 ESYT2 EZH2 FAM131B FASTK FMC1 FMC1-LUC7L2 GALNT11 GALNTL5 GBX1 GIMAP1 GIMAP1-GIMAP5 GIMAP2 GIMAP4 GIMAP5 GIMAP6 GIMAP7 GIMAP8 GSTK1 HIPK2 HTR5A IFT56 INSIG1 KCNH2 KDM7A KEL KIAA1549 KLRG2 KMT2C KRABD3 LMBR1 LOC728743 LRRC61 LUC7L2 MGAM MGAM2 MKRN1 MNX1 MRPS33 NCAPG2 NDUFB2 NOBOX NOM1 NOS3 NUB1 OR2A1 OR2A12 OR2A14 OR2A2 OR2A25 OR2A5 OR2A7 OR2F1 OR2F2 OR6B1 OR6V1 OR9A2 OR9A4 PARP12 PAXIP1 PDIA4 PIP PRKAG2 PRSS1 PRSS2 PRSS37 PRSS58 PTPRN2 RAB19 RARRES2 RBM33 REPIN1 RHEB RNF32 SHH SLC37A3 SLC4A2 SMARCD3 SOFU1 SSBP1 SVOPL TAS2R3 TAS2R38 TAS2R39 TAS2R4 TAS2R40 TAS2R41 TAS2R5 TAS2R60 TBXAS1 TCAF1 TCAF2 TMEM139 TMEM176A TMEM176B TMEM178B TMEM213 TMUB1 TPK1 TRIM24 TRPV5 TRPV6 UBE3C UBN2 VIPR2 WDR86 WEE2 XRCC2 ZC3HAV1 ZC3HAV1L ZNF212 ZNF282 ZNF398 ZNF425 ZNF467 ZNF746 ZNF775 ZNF777 ZNF783 ZNF786 ZNF862 ZYX
Column: Table_5.xlsx-C1_del_genes_conf_90-7q36_3
Caption: Through the description of the entire cluster of CNV landscapes ( Figure **5**)  Click here for additional data file

Genes (794): AARS1 ABAT ABCA3 ABCC1 ABCC11 ABCC12 ABCC6 ACD ACSF3 ACSM1 ACSM2A ACSM2B ACSM3 ACSM5 ADAD2 ADAMTS18 ADAT1 ADCY7 ADCY9 ADGRG1 ADGRG3 ADGRG5 AGRP AHSP AKTIP ALDOA ALG1 AMDHD2 AMFR ANKRD11 ANKS3 ANKS4B ANTKMT AP1G1 APOBR APRT AQP8 ARHGAP17 ARHGDIG ARL2BP ARL6IP1 ARMC5 ASPHD1 ATF7IP2 ATMIN ATP2A1 ATP2C2 ATP6V0C ATP6V0D1 ATXN1L ATXN2L AXIN1 B3GNT9 BAIAP3 BANP BBS2 BCAR1 BCKDK BCL7C BCO1 BEAN1 BFAR BICDL2 BMERB1 BOLA2 BOLA2-SMG1P6 BOLA2B BRD7 BRICD5 C16orf46 C16orf54 C16orf78 C16orf82 C16orf86 C16orf89 C16orf90 C16orf95 C16orf96 C1QTNF8 CA5A CA7 CACNA1H CACNG3 CALB2 CAPN15 CAPNS2 CARHSP1 CARMIL2 CASKIN1 CBFA2T3 CBFB CBLN1 CCDC102A CCDC154 CCDC78 CCL17 CCL22 CCNF CCP110 CD19 CD2BP2 CDH1 CDH11 CDH13 CDH15 CDH16 CDH3 CDH5 CDH8 CDIP1 CDIPT CDK10 CDR2 CDT1 CDYL2 CEMP1 CENPN CENPT CEP20 CES1 CES2 CES3 CES4A CES5A CETP CFAP119 CFAP20 CFAP263 CFDP1 CHD9 CHMP1A CHP2 CHST4 CHST5 CHST6 CHTF18 CHTF8 CIAO2B CIAO3 CIAPIN1 CIBAR2 CIITA CKLF CKLF-CMTM1 CLCN7 CLDN6 CLDN9 CLEC16A CLEC18A CLEC18B CLEC18C CLEC19A CLEC3A CLMB CLN3 CMC2 CMIP CMTM1 CMTM2 CMTM3 CMTM4 CMTR2 CNEP1R1 CNGB1 CNOT1 CNTNAP4 COG4 COG7 COG8 COQ7 COQ9 CORO1A CORO7 CORO7-PAM16 COTL1 COX4I1 COX6A2 CPNE2 CPNE7 CPPED1 CRAMP1 CREBBP CRISPLD2 CRYM CSNK2A2 CTCF CTF1 CTRB1 CTRB2 CTRL CTU2 CX3CL1 CYB5B CYBA CYLD DBNDD1 DCTN5 DCTPP1 DCUN1D3 DDX19A DDX19B DDX28 DECR2 DEF8 DEXI DHODH DHX38 DNAAF1 DNAAF8 DNAH3 DNAJA2 DNAJA3 DNASE1 DNASE1L2 DOC2A DOK4 DPEP1 DPEP2 DPEP3 DRC4 DRC7 DUS2 DYNC1LI2 DYNLRB2 E2F4 E4F1 EARS2 ECI1 EDC4 EEF2K EEF2KMT EIF3C EIF3CL ELMO3 ELOB EMC8 EME2 EMP2 ENKD1 ERCC4 ERI2 ERN2 ESRP2 EXOC3L1 EXOSC6 FA2H FAHD1 FAM234A FANCA FBRS FBXL16 FBXL19 FBXL8 FBXO31 FCSK FHOD1 FIMP1 FLYWCH1 FLYWCH2 FOXC2 FOXF1 FOXL1 FTO FUS GABARAPL2 GALNS GAN GCSH GDE1 GDPD3 GFER GFOD2 GGA2 GINS2 GINS3 GLG1 GLIS2 GLYR1 GNAO1 GNG13 GNPTG GOT2 GP2 GPR139 GPRC5B GPT2 GREP1 GRIN2A GSE1 GSG1L GSPT1 GTF3C1 HAGH HAGHL HAPSTR1 HAS3 HBA1 HBA2 HBM HBQ1 HBZ HCFC1R1 HDIP1 HEATR3 HERPUD1 HIRIP3 HMOX2 HP HPR HS3ST2 HS3ST4 HS3ST6 HSBP1 HSD11B2 HSD17B2 HSD3B7 HSDL1 HSF4 HYDIN IFT140 IFT38 IGFALS IGSF6 IL17C IL21R IL27 IL32 IL34 IL4R INO80E IQCK IRF8 IRX3 IRX5 IRX6 IST1 ITFG1 ITGAD ITGAL ITGAM ITGAX ITPRIPL2 JMJD8 JPH3 KARS1 KAT8 KATNB1 KATNIP KCNG4 KCTD13 KCTD19 KCTD5 KDM8 KIAA0513 KIF22 KIFC3 KLHDC4 KLHL36 KNOP1 KRABD5 KREMEN2 LAT LCAT LCMT1 LDAF1 LDHD LITAF LMF1 LONP2 LPCAT2 LRRC36 LUC7L LYRM1 MAF MAP1LC3B MAPK3 MAPK8IP3 MARF1 MARVELD3 MATCAP1 MAZ MBTPS1 MC1R MCRIP2 MEAK7 MEFV MEIOB METRN METTL22 METTL26 METTL9 MGRN1 MLKL MLST8 MLYCD MMP15 MMP2 MMP25 MON1B MOSMO MPG MPHOSPH6 MPV17L MRPL28 MRPS34 MRTFB MSLN MSRB1 MT1A MT1B MT1E MT1F MT1G MT1H MT1M MT1X MT2A MT3 MT4 MTHFSD MTSS2 MVD MVP MYH11 MYL11 MYLK3 N4BP1 NAA60 NAE1 NAGPA NDE1 NDRG4 NDUFAB1 NDUFB10 NECAB2 NETO2 NFAT5 NFATC2IP NFATC3 NHERF2 NHLRC4 NIP7 NKD1 NLRC3 NLRC5 NME3 NME4 NMRAL1 NOB1 NOD2 NOL3 NOMO1 NOMO2 NOMO3 NOXO1 NPIPA1 NPIPA2 NPIPA3 NPIPA5 NPIPA7 NPIPB11 NPIPB15 NPIPB3 NPIPB4 NPIPB5 NPIPB6 NPIPB8 NPIPB9 NPRL3 NPW NQO1 NRN1L NSMCE1 NTAN1 NTHL1 NTN3 NUBP1 NUBP2 NUDT16L1 NUDT21 NUDT7 NUP93 NUPR1 NUTF2 OGFOD1 OR1F1 OR2C1 ORAI3 ORC6 OSGIN1 OTOA PABPN1L PAGR1 PALB2 PAM16 PAQR4 PARD6A PARN PDF PDIA2 PDILT PDP2 PDPK1 PDPR PDXDC1 PDZD9 PGAP6 PGP PHAF1 PHKB PHKG2 PHLPP2 PIEZO1 PIGQ PKD1 PKD1L2 PKD1L3 PKMYT1 PLA2G10 PLA2G15 PLCG2 PLEKHG4 PLK1 PLLP PMFBP1 PMM2 POLR2C POLR3E POLR3K PPL PPP4C PRDM7 PRKCB PRM1 PRM2 PRM3 PRMT7 PRR14 PRR35 PRRT2 PRSS21 PRSS22 PRSS27 PRSS33 PRSS36 PRSS41 PRSS53 PRSS54 PRSS8 PSKH1 PSMB10 PSMD7 PSME3IP1 PTX4 PYCARD PYDC1 QPRT RAB11FIP3 RAB26 RAB40C RABEP2 RANBP10 RBBP6 RBFOX1 RBL2 RFWD3 RGS11 RHBDF1 RHBDL1 RHOT2 RIPOR1 RMI2 RNF151 RNF166 RNF40 RNPS1 ROGDI RPGRIP1L RPL13 RPL3L RPS15A RPS2 RPUSD1 RRAD RRN3 RSL1D1 RSPRY1 RUSF1 SALL1 SBK1 SCNN1B SCNN1G SDR42E1 SEC14L5 SEPHS2 SETD1A SETD6 SEZ6L2 SF3B3 SGF29 SH2B1 SHCBP1 SHISA9 SIAH1 SLC12A3 SLC12A4 SLC22A31 SLC38A7 SLC38A8 SLC5A11 SLC5A2 SLC6A2 SLC7A5 SLC7A6 SLC7A6OS SLC9A5 SLX1A SLX1B SLX4 SMG1 SMIM22 SMPD3 SNAI3 SNN SNRNP25 SNTB2 SNX20 SNX29 SOCS1 SOX8 SPATA2L SPATA33 SPG7 SPIRE2 SPMIP8 SPN SPNS1 SPSB3 SRCAP SRL SRRM2 SSTR5 ST3GAL2 STUB1 STX1B STX4 SULT1A1 SULT1A2 SULT1A3 SYCE1L SYNGR3 SYT17 TAF1C TANGO6 TAOK2 TAT TBC1D10B TBC1D24 TBL3 TBX6 TCF25 TEDC2 TEKT5 TELO2 TENT4B TERB1 TERF2 TERF2IP TFAP4 TGFB1I1 THAP11 THOC6 THUMPD1 TIGD7 TK2 TLCD3B TMC5 TMC7 TMED6 TMEM114 TMEM170A TMEM186 TMEM204 TMEM208 TMEM219 TMEM231 TMEM265 TNFRSF12A TNFRSF17 TNP2 TNRC6A TOX3 TP53TG3 TP53TG3B TP53TG3C TP53TG3D TP53TG3E TP53TG3F TPPP3 TPSAB1 TPSB2 TPSD1 TPSG1 TRADD TRAF7 TRAP1 TRAPPC2L TRIM72 TSC2 TSNAXIP1 TSR3 TUBB3 TUFM TVP23A TXNDC11 TXNL4B UBALD1 UBE2I UBFD1 UBN1 UMOD UNKL UQCC4 UQCRC2 USB1 USP10 USP31 USP7 UTP4 VAC14 VASN VAT1L VKORC1 VPS35 VPS35L VPS4A VPS9D1 VWA3A WDR24 WDR59 WDR90 WFDC1 WFIKKN1 WWOX WWP2 XPO6 XYLT1 YPEL3 ZC3H18 ZC3H7A ZCCHC14 ZDHHC1 ZDHHC7 ZFHX3 ZFP1 ZFP90 ZFPM1 ZG16 ZG16B ZKSCAN2 ZNF174 ZNF19 ZNF200 ZNF205 ZNF213 ZNF23 ZNF263 ZNF267 ZNF276 ZNF319 ZNF423 ZNF469 ZNF48 ZNF500 ZNF597 ZNF598 ZNF629 ZNF646 ZNF668 ZNF688 ZNF689 ZNF747 ZNF75A ZNF764 ZNF768 ZNF771 ZNF778 ZNF785 ZNF821 ZNF843 ZNRF1 ZP2 ZSCAN10 ZSCAN32
Column: Table_5.xlsx-C1_del_genes_conf_90-16q12_2
Caption: Through the description of the entire cluster of CNV landscapes ( Figure **5**)  Click here for additional data file

Genes (63): ALG11 ARL11 ATP7B C13orf42 CAB39L CBY2 CCDC70 CDADC1 CKAP2 CNMD COG3 CPB2 CYSLTR2 DHRS12 DLEU7 EBPL ERICH6B ESD FAM124A FNDC3A GPALPP1 GTF2F2 HNRNPA1L2 HTR2A INTS6 ITM2B KCNRG KCTD4 KPNA3 LCP1 LPAR6 LRCH1 LRRC63 MED4 MLNR NEK3 NEK5 NUDT15 NUFIP1 OLFM4 PCDH8 PHF11 RB1 RCBTB1 RCBTB2 RNASEH2B RUBCNL SERPINE3 SETDB2 SETDB2-PHF11 SIAH3 SLC25A30 SPRYD7 SUCLA2 SUGT1 THSD1 TMEM272 TPT1 TRIM13 UTP14C VPS36 WDFY2 ZC3H13
Column: Table_5.xlsx-C2_del_genes_conf_90-13q14_2
Caption: Through the description of the entire cluster of CNV landscapes ( Figure **5**)  Click here for additional data file

Genes (37): AGPAT5 ANGPT2 CLDN23 CSMD1 DEFA1 DEFA1B DEFA3 DEFA4 DEFA5 DEFA6 DEFB1 DEFB103A DEFB104A DEFB105A DEFB106A DEFB107A DEFB109B DEFB4A DEFB4B ERI1 FAM90A10 FAM90A7 MCPH1 MFHAS1 PPP1R3B PRAG1 PRR23D1 PRR23D2 SPAG11A SPAG11B USP17L1 USP17L3 USP17L4 USP17L8 XKR5 ZNF705B ZNF705G
Column: Table_5.xlsx-C2_del_genes_conf_90-8p23_2
Caption: Through the description of the entire cluster of CNV landscapes ( Figure **5**)  Click here for additional data file

Genes (134): ACAP3 ACOT7 ACTRT2 AGRN AJAP1 ANKRD65 ARHGEF16 ATAD3A ATAD3B ATAD3C AURKAIP1 B3GALT6 C1QTNF12 C1orf159 C1orf174 CA6 CALML6 CAMTA1 CASZ1 CCDC27 CCNL2 CDK11A CDK11B CENPS CENPS-CORT CEP104 CFAP74 CHD5 CIROZ CLSTN1 CORT CPTP CTNNBIP1 DFFA DFFB DNAJC11 DVL1 ENO1 ERRFI1 ESPN FAAP20 FNDC10 GABRD GNB1 GPR153 GPR157 H6PD HES2 HES3 HES4 HES5 ICMT INTS11 ISG15 KCNAB2 KIF1B KLHL17 KLHL21 LRRC47 LZIC MASP2 MEGF6 MIB2 MMEL1 MMP23B MORN1 MRPL20 MXRA8 NADK NMNAT1 NOC2L NOL9 NPHP4 OR4F16 OR4F29 OR4F5 PANK4 PARK7 PER3 PERM1 PEX10 PEX14 PGD PHF13 PIK3CD PLCH2 PLEKHG5 PLEKHN1 PRDM16 PRKCZ PRXL2B PUSL1 RBP7 RER1 RERE RNF207 RNF223 RPL22 SAMD11 SCNN1D SDF4 SKI SLC25A33 SLC2A5 SLC2A7 SLC35E2B SLC45A1 SMIM1 SPSB1 SSU72 TARDBP TAS1R1 TAS1R3 THAP3 TMEM201 TMEM240 TMEM278 TMEM52 TNFRSF14 TNFRSF18 TNFRSF25 TNFRSF4 TNFRSF9 TP73 TPRG1L TTC34 TTLL10 UBE2J2 UBE4B UTS2 VAMP3 VWA1 WRAP73 ZBTB48
Column: Table_5.xlsx-C2_del_genes_conf_90-1p36_23
Caption: Through the description of the entire cluster of CNV landscapes ( Figure **5**)  Click here for additional data file

Genes (32): ADAM32 ADAM9 ADGRA2 ADRB3 ASH2L BAG4 BRF2 DDHD2 DUSP26 EIF4EBP1 ERLIN2 FGFR1 GOT1L1 HTRA4 KCNU1 LETM2 LSM1 MAK16 NRG1 NSD3 PLEKHA2 PLPBP PLPP5 POFUT3 RAB11FIP1 RNF122 STAR TACC1 TM2D2 TTI2 UNC5D ZNF703
Column: Table_5.xlsx-C2_del_genes_conf_90-8p11_23
Caption: Through the description of the entire cluster of CNV landscapes ( Figure **5**)  Click here for additional data file

Genes (32): ARHGDIG AXIN1 CAPN15 DECR2 FAM234A HBA1 HBA2 HBM HBQ1 HBZ LUC7L MCRIP2 METTL26 MPG MRPL28 NHLRC4 NME4 NPRL3 PDIA2 PGAP6 PIGQ POLR3K PRR35 RAB11FIP3 RAB40C RGS11 RHBDF1 RHBDL1 RHOT2 SNRNP25 WDR90 WFIKKN1
Column: Table_5.xlsx-C2_del_genes_conf_90-16p13_3
Caption: Through the description of the entire cluster of CNV landscapes ( Figure **5**)  Click here for additional data file

Genes (171): ABCC2 ABLIM1 ACADSB ACSL5 ACTR1A ADD3 ADRA2A ADRB1 AFAP1L2 ARL3 ARMH3 ARMS2 AS3MT ATE1 ATP5MK ATRNL1 BAG3 BBIP1 BLOC1S2 BORCS7 BTBD16 BTRC BUB3 C10orf120 C10orf88 C10orf95 CACUL1 CALHM1 CALHM2 CALHM3 CASP7 CCDC172 CCDC186 CFAP43 CFAP58 CHUK CNNM1 CNNM2 COL17A1 COX15 CPN1 CUEDC2 CUTC CUZD1 CWF19L1 CYP17A1 DCLRE1A DENND10 DMBT1 DNMBP DPCD DUSP5 EIF3A ELOVL3 EMX2 ENO4 ENTPD7 ERLIN1 FAM204A FAM24A FAM24B FBXL15 FBXW4 FGF8 FGFR2 FHIP2A GBF1 GFRA1 GOT1 GPAM GRK5 GSTO1 GSTO2 HABP2 HIF1AN HMX2 HMX3 HPS6 HSPA12A HTRA1 IKZF5 INA INPP5F ITPRIP KAZALD1 KCNIP2 KCNK18 LBX1 LDB1 LZTS2 MCMBP MRPL43 MXI1 NANOS1 NDUFB8 NEURL1 NFKB2 NHLRC2 NKX2-3 NOLC1 NPM3 NRAP NSMCE4A NT5C2 OGA PAX2 PCGF6 PDCD11 PDCD4 PDZD7 PDZD8 PITX3 PKD2L1 PLEKHA1 PLEKHS1 PLPP4 PNLIP PNLIPRP1 PNLIPRP2 PNLIPRP3 POLL PPRC1 PRDX3 PRLHR PSD PSTK RAB11FIP2 RBM20 RGS10 RPEL1 RPL21 SCD SEC23IP SEC31B SEMA4G SFR1 SFXN2 SFXN3 SFXN4 SH3PXD2A SHOC2 SHTN1 SLC18A2 SLC25A28 SLC68A1 SLF2 SLK SMC3 SMNDC1 SORCS1 SORCS3 SPMIP5 STN1 SUFU TACC2 TAF5 TCF7L2 TDRD1 TECTB TIAL1 TLX1 TRIM8 TRUB1 VAX1 VTI1A VWA2 WBP1L WDR11 WNT8B XPNPEP1 ZDHHC6
Column: Table_5.xlsx-C2_del_genes_conf_90-10q25_2
Caption: Through the description of the entire cluster of CNV landscapes ( Figure **5**)  Click here for additional data file

Genes (218): ABCG2 ABRAXAS1 ADAMTS3 ADH1A ADH1B ADH1C ADH4 ADH5 ADH6 ADH7 AFF1 AFM AFP AIMP1 ALB AMBN AMTN ANKRD17 ANTXR2 ANXA3 AREG ARHGAP24 ARHGEF38 ART3 ATOH1 BANK1 BDH2 BMP2K BMP3 BMPR1B BTC C4orf17 C4orf36 CABS1 CCDC158 CCNG2 CCNI CCSER1 CDKL2 CDS1 CENPC CENPE CFAP299 CISD2 CNOT6L COPS4 COQ2 COX18 CSN1S1 CSN2 CSN3 CXCL1 CXCL10 CXCL11 CXCL13 CXCL2 CXCL3 CXCL5 CXCL6 CXCL8 CXCL9 CXXC4 CYP2U1 DAPP1 DCK DDIT4L DKK2 DMP1 DNAJB14 DSPP EIF4E EMCN ENAM ENOPH1 EPGN EPHA5 EREG FAM13A FAM47E FAM47E-STBD1 FDCSP FGF5 FRAS1 G3BP2 GC GIMD1 GK2 GNRHR GPAT3 GPRIN3 GRID2 GRSF1 GSTCD H2AZ1 HADH HELQ HERC3 HERC5 HERC6 HNRNPD HNRNPDL HPGDS HPSE HSD17B11 HSD17B13 HTN1 HTN3 IBSP INTS12 JCHAIN KLHL8 LAMTOR3 LEF1 LIN54 MANBA MAPK10 MEPE METAP1 MMRN1 MOB1B MRPL1 MRPS18C MTHFD2L MTTP MUC7 NAA11 NAAA NAP1L5 NFKB1 NKX6-1 NPFFR2 NPNT NUDT9 NUP54 ODAM ODAPH OPRPN PAPSS1 PAQR3 PARM1 PDHA2 PDLIM5 PF4 PF4V1 PIGY PKD2 PLAC8 PPA2 PPBP PPEF2 PPM1K PPP3CA PRDM8 PRKG2 PRR27 PTPN13 RAP1GDS1 RASGEF1B RASSF6 RCHY1 RPL34 RUFY3 SCARB2 SCD5 SDAD1 SEC31A SGMS2 SHROOM3 SLC10A6 SLC39A8 SLC4A4 SLC9B1 SLC9B2 SMARCAD1 SMR3A SMR3B SNCA SOWAHB SPARCL1 SPP1 STAP1 STATH STBD1 STPG2 SULT1B1 SULT1E1 TACR3 TBCK TECRL TET2 THAP6 THAP9 TIGD2 TMEM150C TMPRSS11A TMPRSS11B TMPRSS11D TMPRSS11E TMPRSS11F TRMT10A TSPAN5 UBA6 UBE2D3 UGT2A1 UGT2A2 UGT2A3 UGT2B10 UGT2B11 UGT2B15 UGT2B17 UGT2B28 UGT2B4 UGT2B7 UNC5C USO1 UTP3 WDFY3 YTHDC1
Column: Table_5.xlsx-C2_del_genes_conf_90-4q22_1
Caption: Through the description of the entire cluster of CNV landscapes ( Figure **5**)  Click here for additional data file

Genes (61): ACKR3 AGAP1 AGXT ANKMY1 ANO7 AQP12A AQP12B ARL4C ASB1 ASB18 ATG4B BOK CAPN10 COL6A3 COPS8 COPS9 D2HGDH DRC11 DTYMK DUSP28 ERFE ESPNL FARP2 GAL3ST2 GBX2 GPC1 GPR35 HDAC4 HDLBP HES6 IFT54 ILKAP ING5 KIF1A KLHL30 LRRFIP1 MAB21L4 MLPH MTERF4 NDUFA10 NEU4 OR6B2 OR6B3 OTOS PASK PDCD1 PER2 PPP1R7 PRLH RAB17 RAMP1 RBM44 RNPEPL1 RTP5 SCLY SH3BP4 SNED1 STK25 THAP4 TWIST2 UBE2F
Column: Table_5.xlsx-C2_del_genes_conf_90-2q37_3
Caption: Through the description of the entire cluster of CNV landscapes ( Figure **5**)  Click here for additional data file

Genes (41): AK3 BNC2 BRD10 CCDC171 CD274 CDC37L1 CER1 CNTLN DMAC1 ERMP1 FREM1 GLDC GLIS3 IL33 INSL4 INSL6 JAK2 KDM4C LURAP1L MLANA MPDZ NFIB PDCD1LG2 PLGRKT PLPP6 PSIP1 PTPRD RANBP6 RCL1 RFX3 RIC1 RLN1 RLN2 SLC1A1 SNAPC3 SPATA6L TPD52L3 TTC39B TYRP1 UHRF2 ZDHHC21
Column: Table_5.xlsx-C2_del_genes_conf_90-9p24_1
Caption: Through the description of the entire cluster of CNV landscapes ( Figure **5**)  Click here for additional data file

Genes (15): ALKBH5 ATPAF2 DRC3 DRG2 EVPLL FLII GID4 LGALS9C LLGL1 MIEF2 MYO15A SHMT1 SMCR8 TBC1D28 TOP3A
Column: Table_5.xlsx-C2_del_genes_conf_90-17p11_2
Caption: Through the description of the entire cluster of CNV landscapes ( Figure **5**)  Click here for additional data file

Genes (340): AASDHPPT ABCG4 ACAD8 ACAT1 ACRV1 ADAMTS15 ADAMTS8 ALG9 ALKBH8 AMOTL1 ANGPTL5 ANKK1 ANKRD42 ANKRD49 APLP2 APOA1 APOA4 APOA5 APOC3 ARCN1 ARHGAP20 ARHGAP32 ARHGAP42 ARHGEF12 ATM ATP5MG B3GAT1 BACE1 BARX2 BCL9L BCO2 BIRC2 BIRC3 BKGD BLID BSX BTG4 BUD13 C11orf52 C11orf65 C11orf71 C11orf87 C11orf97 C1QTNF5 C2CD2L CADM1 CARD16 CARD18 CASP1 CASP12 CASP4 CASP5 CBL CCDC15 CCDC81 CCDC82 CCDC83 CCDC89 CCDC90B CD3D CD3E CD3G CDON CENATAC CEP126 CEP164 CEP295 CEP57 CFAP300 CFAP68 CHEK1 CHORDC1 CLDN25 CLMP CNTN5 CREBZF CRTAM CRYAB CTSC CUL5 CWC15 CWF19L2 CXCR5 DCPS DCUN1D5 DDI1 DDIAS DDX10 DDX25 DDX6 DEUP1 DIXDC1 DLAT DLG2 DPAGT1 DRC12 DRD2 DSCAML1 DYNC2H1 EED EI24 ELMOD1 ENDOD1 ESAM ETS1 EXPH5 FAM181B FAM76B FAT3 FDX1 FDXACB1 FEZ1 FLI1 FOXR1 FOXRED1 FUT4 FXYD2 FXYD6 FXYD6-FXYD2 FYRD1 FZD4 GLB1L2 GLB1L3 GPR83 GRAMD1B GRIA4 GRIK4 GRM5 GUCY1A2 H2AX HEPACAM HEPHL1 HEPN1 HIKESHI HINFP HMBS HOATZ HSPA8 HSPB2 HTR3A HTR3B HYLS1 HYOU1 IFT46 IGSF9B IL10RA IL18 IZUMO1R JAM3 JAML JHY JRKL KBTBD3 KCNJ1 KCNJ5 KDM4D KDM4E KIRREL3 KMT2A LAYN MAML2 MCAM ME3 MED17 MMP1 MMP10 MMP12 MMP13 MMP20 MMP27 MMP3 MMP7 MMP8 MPZL2 MPZL3 MRE11 MSANTD2 MSANTD4 MTMR2 MTNR1B NAALAD2 NCAM1 NCAPD3 NECTIN1 NFRKB NHERF4 NKAPD1 NLRX1 NNMT NOX4 NPAT NRGN NTM NXPE1 NXPE2 NXPE4 OAF OPCML OR10G4 OR10G7 OR10G8 OR10G9 OR10S1 OR4D5 OR6M1 OR6T1 OR6X1 OR8A1 OR8B12 OR8B2 OR8B3 OR8B4 OR8B8 OR8D1 OR8D2 OR8D4 OR8G1 OR8G5 PAFAH1B2 PANX1 PANX3 PATE1 PATE2 PATE3 PATE4 PCF11 PCSK7 PDGFD PGR PHLDB1 PICALM PIH1D2 PIWIL4 PKNOX2 PLET1 POGLUT3 POU2AF1 POU2AF2 POU2AF3 POU2F3 PPP2R1B PRCP PRDM10 PRSS23 PTS PUS3 RAB30 RAB38 RAB39A RBM7 RDX REXO2 RNF214 RNF26 ROBO3 ROBO4 RPS25 RPUSD4 SC5D SCN2B SCN3B SCN4B SDHD SESN3 SIAE SIDT2 SIK2 SIK3 SIRAL1 SLC35F2 SLC36A4 SLC37A2 SLC37A4 SLN SMCO4 SMIM35 SNX19 SORL1 SPA17 SPATA19 SRPRA SRSF8 ST14 ST3GAL4 STT3A SYTL2 TAF1D TAGLN TBCEL TECTA TEX12 THY1 THYN1 TIMM8B TIRAP TLCD5 TMEM123 TMEM126A TMEM126B TMEM135 TMEM218 TMEM225 TMEM25 TMEM45B TMPRSS13 TMPRSS4 TMPRSS5 TP53AIP1 TRAPPC4 TREH TRIM29 TRIM49 TRIM49C TRIM49D1 TRIM49D2 TRIM64 TRIM64B TRIM77 TRPC6 TTC12 TTC36 TYR UBASH3B UBE4A UBTFL1 UPK2 USP2 USP28 VPS11 VPS26B VSIG2 VSTM5 VWA5A YAP1 ZBTB16 ZBTB44 ZC3H12C ZNF202 ZPR1 ZW10
Column: Table_5.xlsx-C2_del_genes_conf_90-11q22_3
Caption: Through the description of the entire cluster of CNV landscapes ( Figure **5**)  Click here for additional data file

Genes (963): AARS2 ABCC10 ABCF1 ABHD16A ABRACL ABT1 ACAT2 ACOT13 ADAT2 ADGB ADGRB3 ADGRF1 ADGRF4 ADGRF5 ADGRG6 ADTRP AFDN AFG1L AGER AGPAT1 AGPAT4 AHI1 AIF1 AIG1 AK9 AKAP12 AKAP7 AKIRIN2 ALDH5A1 ALDH8A1 AMD1 ANKRD6 ANKRD66 ANKS1A APOBEC2 APOM ARFGEF3 ARG1 ARHGAP18 ARID1B ARMC12 ARMC2 ARMH2 ASCC3 ASF1A ATAT1 ATF6B ATG5 ATP6V1G2 ATXN1 B3GALT4 B3GAT2 BACH2 BAG2 BAG6 BAK1 BCKDHB BCLAF1 BEND3 BEND6 BICRAL BLOC1S5 BLTP3A BMP5 BMP6 BNIP5 BRD2 BRPF3 BTBD9 BTN1A1 BTN2A1 BTN2A2 BTN3A1 BTN3A2 BTN3A3 BTNL2 BYSL C2 C4A C4B C6orf118 C6orf120 C6orf132 C6orf136 C6orf141 C6orf15 C6orf163 C6orf47 C6orf52 C6orf58 C6orf62 C6orf89 CAGE1 CALHM4 CALHM5 CALHM6 CAP2 CAPN11 CARMIL1 CASP8AP2 CCDC167 CCDC170 CCDC28A CCHCR1 CCN2 CCN6 CCNC CCND3 CCR6 CD109 CD164 CD24 CD2AP CD83 CDC40 CDC50A CDC5L CDK19 CDKAL1 CDKN1A CDSN CDYL CENPQ CENPW CEP162 CEP43 CEP57L1 CEP85L CFAP206 CFB CGA CGAS CILK1 CITED2 CLDN20 CLIC1 CLIC5 CLPS CLPSL1 CLPSL2 CLVS2 CMTR1 CNKSR3 CNPY3 CNPY3-GNMT CNR1 COL10A1 COL11A2 COL12A1 COL19A1 COL21A1 COL9A1 COQ3 COX7A2 CPNE5 CRIP3 CRISP1 CRISP2 CRISP3 CSNK2B CTAGE9 CUL7 CUL9 CUTA CYB5R4 CYP21A2 CYP39A1 DAAM2 DACT2 DAXX DCBLD1 DCDC2 DCPH1 DDAH2 DDO DDR1 DDX39B DDX43 DEF6 DEFB110 DEFB112 DEFB113 DEFB114 DEK DHX16 DLK2 DLL1 DNAH8 DNPH1 DOP1A DPPA5 DRC5 DSE DSP DST DTNBP1 DXO DYNLT1 DYNLT2 E2F3 ECHDC1 ECT2L EDN1 EEF1A1 EEF1E1 EFHC1 EGFL8 EHMT2 ELOVL2 ELOVL4 ELOVL5 ENPP1 ENPP3 ENPP4 ENPP5 EPB41L2 EPHA7 EPM2A ERMARD ERVFRD-1 ESR1 ETV7 EYA4 EYS EZR F13A1 FABP7 FAM120B FAM135A FAM162B FAM184A FAM229B FAM8A1 FANCE FARS2 FAXC FBXL4 FBXO30 FBXO5 FBXO9 FGD2 FHL5 FIG4 FILIP1 FKBP5 FKBPL FLOT1 FNDC1 FOXO3 FOXP4 FRK FRMD1 FRS3 FUCA2 FUT9 FYN GABBR1 GABRR1 GABRR2 GCLC GCM1 GCM2 GCNT2 GFOD1 GFRAL GINM1 GJA1 GJA10 GJB7 GLO1 GLP1R GLYATL3 GMNN GMPR GNL1 GNMT GOPC GPANK1 GPLD1 GPR31 GPR6 GPR63 GPRC6A GPSM3 GPX5 GPX6 GRIK2 GRM1 GRM4 GSTA1 GSTA2 GSTA3 GSTA4 GSTA5 GTF2H4 GTF2H5 GTF3C6 GTPBP2 GUCA1A GUCA1B H1-1 H1-2 H1-3 H1-4 H1-5 H1-6 H2AC1 H2AC11 H2AC12 H2AC13 H2AC14 H2AC15 H2AC16 H2AC17 H2AC4 H2AC6 H2AC7 H2AC8 H2BC1 H2BC11 H2BC12 H2BC13 H2BC14 H2BC15 H2BC17 H2BC3 H2BC5 H2BC9 H3C1 H3C10 H3C11 H3C12 H3C2 H3C3 H3C4 H3C6 H3C7 H3C8 H4C1 H4C11 H4C12 H4C13 H4C2 H4C3 H4C4 H4C5 H4C6 H4C7 H4C8 H4C9 HACE1 HBS1L HCRTR2 HDAC2 HDDC2 HDGFL1 HEBP2 HECA HEY2 HFE HINT3 HIVEP1 HIVEP2 HLA-A HLA-B HLA-C HLA-DMA HLA-DMB HLA-DOA HLA-DOB HLA-DPA1 HLA-DPB1 HLA-DQA1 HLA-DQA2 HLA-DQB1 HLA-DQB2 HLA-DRA HLA-DRB1 HLA-DRB5 HLA-E HLA-F HLA-G HMGA1 HMGCLL1 HMGN3 HMGN4 HS3ST5 HSD17B8 HSF2 HSP90AB1 HSPA1A HSPA1B HSPA1L HTR1B HTR1E IBTK ID4 IER3 IFNGR1 IGF2R IL17A IL17F IL20RA IL22RA2 ILRUN IMPG1 IP6K3 IPCEF1 IRAK1BP1 ITPR3 IYD JARID2 KATNA1 KCNK16 KCNK17 KCNK5 KCNQ5 KCTD20 KDM1B KHDC1 KHDC1L KHDC3L KHDRBS2 KIAA0319 KIAA0408 KIAA1586 KIF13A KIF25 KIF6 KIFC1 KLC4 KLHDC3 KLHL31 KLHL32 KPNA5 L3MBTL3 LAMA2 LAMA4 LATS1 LCA5 LEMD2 LGSN LHFPL5 LIN28B LMBRD1 LPA LRFN2 LRP11 LRRC1 LRRC73 LSM2 LST1 LTA LTB LTV1 LY6G5B LY6G5C LY6G6C LY6G6D LY6G6F LY86 LYRM2 LYRM4 MAD2L1BP MAK MAN1A1 MANEA MAP3K4 MAP3K5 MAP3K7 MAP7 MAPK13 MAPK14 MARCKS MAS1 MAS1L MBOAT1 MCCD1 MCHR2 MCM3 MCM9 MCUR1 MDC1 MDFI MDGA1 MDN1 ME1 MEA1 MED20 MED23 MEI4 MEP1A METTL24 MICA MICAL1 MICB MLIP MLN MMS22L MMUT MOCS1 MOG MOXD1 MPC1 MPIG6B MRAP2 MRPL14 MRPL18 MRPL2 MRPS10 MRPS18A MRPS18B MRS2 MSH5 MTCH1 MTCL3 MTFR2 MTHFD1L MTO1 MTRES1 MTRF1L MUC21 MUC22 MUCL3 MYB MYCT1 MYLIP MYO6 NCOA7 NCR2 NCR3 NDUFAF4 NEDD9 NELFE NEU1 NFKBIE NFKBIL1 NFYA NHLRC1 NHSL1 NKAIN2 NKAPL NMBR NOL7 NOTCH4 NOX3 NR2E1 NRM NRN1 NRSN1 NT5DC1 NT5E NUDT3 NUP153 NUP43 NUS1 OARD1 OGFRL1 OLIG3 OOEP OPN5 OPRM1 OR10C1 OR11A1 OR12D2 OR12D3 OR14J1 OR2A4 OR2B2 OR2B3 OR2B6 OR2H1 OR2H2 OR2J2 OR2J3 OR2W1 OR5V1 ORC3 OSTM1 PACRG PACSIN1 PAK1IP1 PAQR8 PBOV1 PBX2 PCMT1 PDCD2 PDE10A PDE7B PDSS2 PERP PEX3 PEX39 PEX6 PEX7 PFDN6 PGBD1 PGC PGK2 PGM3 PHACTR1 PHACTR2 PHF1 PHF10 PHF3 PHIP PI16 PIM1 PKHD1 PKIB PLA2G7 PLAGL1 PLEKHG1 PLG PLN PM20D2 PNISR PNLDC1 PNPLA1 PNRC1 POLH POLR1C POLR1H POM121L2 POPDC1 POPDC3 POU3F2 POU5F1 PPARD PPIL1 PPIL4 PPIL6 PPP1R10 PPP1R11 PPP1R14C PPP1R18 PPP1R3G PPP2R5D PPT2 PRDM1 PRDM13 PREP PRICKLE4 PRIM2 PRKN PRL PRPH2 PRR18 PRR3 PRRC2A PRRT1 PRSS16 PRSS35 PSMB1 PSMB8 PSMB9 PSORS1C1 PSORS1C2 PTCHD4 PTCRA PTK7 PTP4A1 PTPRK PXT1 QKI QRSL1 RAB23 RAB32 RAB44 RAET1E RAET1G RAET1L RANBP9 RARS2 RBM24 RCAN2 REPS1 REV3L RFPL4B RFX6 RGL2 RGS17 RHAG RIMS1 RING1 RIOK1 RIPOR2 RIPPLY2 RMND1 RNASET2 RNF144B RNF146 RNF182 RNF217 RNF39 RNF5 RNF8 RNGTT ROS1 RPF2 RPL10A RPL7L1 RPP21 RPP40 RPS10 RPS10-NUDT3 RPS12 RPS18 RPS6KA2 RRAGD RREB1 RRP36 RSPH3 RSPH4A RSPH9 RSPO3 RTN4IP1 RUNX2 RWDD1 RWDD2A RXRB SACK1B SAMD3 SAMD5 SAPCD1 SASH1 SAYSD1 SCAF8 SCAND3 SCGN SCML4 SCUBE3 SDHAF4 SEC63 SENP6 SERAC1 SERINC1 SESN1 SF3B5 SFT2D1 SFTA2 SGK1 SH3BGRL2 SHPRH SIM1 SIRT5 SKIC2 SLC16A10 SLC17A1 SLC17A2 SLC17A3 SLC17A4 SLC17A5 SLC18B1 SLC22A1 SLC22A16 SLC22A2 SLC22A3 SLC22A7 SLC25A27 SLC26A8 SLC29A1 SLC2A12 SLC35A1 SLC35B2 SLC35B3 SLC35D3 SLC35F1 SLC39A7 SLC44A4 SLC60A2 SMAP1 SMIM13 SMIM29 SMIM8 SMLR1 SMOC2 SMPD2 SMPDL3A SNAP91 SNRNP48 SNRPC SNX14 SNX3 SNX9 SOBP SOD2 SOX4 SPACA1 SPATS1 SPDEF SRF SRPK1 SRSF12 SRSF3 SSR1 STK38 STMND1 STX11 STX7 STXBP5 SUMO4 SUPT3H SYCP2L SYNCRIP SYNE1 SYNGAP1 SYNJ2 SYTL3 TAAR1 TAAR2 TAAR5 TAAR6 TAAR8 TAAR9 TAB2 TAF11 TAF8 TAGAP TAP1 TAP2 TAPBP TBC1D22B TBC1D32 TBC1D7 TBC1D7-LOC100130357 TBCC TBP TBPL1 TBX18 TBXT TCF19 TCF21 TCP1 TCP11 TDP2 TDRD6 TEAD3 TENT5A TFAP2A TFAP2B TFAP2D TFB1M TFEB THBS2 THEMIS TIAM2 TINAG TJAP1 TMEM14A TMEM14B TMEM14C TMEM151B TMEM170B TMEM181 TMEM200A TMEM217 TMEM242 TMEM244 TMEM63B TNF TNFAIP3 TNFRSF21 TNXB TOMM6 TPBG TPD52L1 TPMT TRAF3IP2 TRAM2 TRAPPC3L TRDN TREM1 TREM2 TREML1 TREML2 TREML4 TRERF1 TRIM10 TRIM15 TRIM26 TRIM27 TRIM31 TRIM38 TRIM39 TRIM39-RPP21 TRIM40 TRMT11 TSBP1 TSPO2 TSPYL1 TSPYL4 TSTD3P TTBK1 TTK TTLL2 TUBB TUBE1 TULP1 TULP4 TXLNB TXNDC5 UBD UBE2J1 UBE3D UBR2 UFL1 ULBP1 ULBP2 ULBP3 UNC5CL UNC93A UQCC2 USP45 USP49 UST UTRN VARS1 VARS2 VEGFA VGLL2 VIP VNN1 VNN2 VPS52 VTA1 VWA7 WASF1 WDR27 WDR46 WHR1 WTAP XPO5 YIPF3 ZBTB12 ZBTB2 ZBTB22 ZBTB24 ZBTB9 ZC2HC1B ZC3H12D ZDHHC14 ZFAND3 ZFP57 ZKSCAN3 ZKSCAN4 ZKSCAN8 ZNF165 ZNF184 ZNF292 ZNF311 ZNF318 ZNF322 ZNF391 ZNF451 ZNF76 ZSCAN12 ZSCAN16 ZSCAN23 ZSCAN26 ZSCAN31 ZSCAN9 ZUP1
Column: Table_5.xlsx-C2_del_genes_conf_90-6q27
Caption: Through the description of the entire cluster of CNV landscapes ( Figure **5**)  Click here for additional data file

Genes (354): AARSD1 AATF ACACA ACBD4 ACLY ADAM11 ADAP2 AOC2 AOC3 AP2B1 ARHGAP23 ARHGAP27 ARL17A ARL17B ARL4D ARL5C ASB16 ASIC2 ATAD5 ATP6V0A1 ATXN7L3 BECN1 BRCA1 C17orf75 C17orf78 C1QL1 CACNB1 CASC3 CAVIN1 CCDC200 CCDC43 CCL1 CCL11 CCL13 CCL14 CCL15 CCL16 CCL18 CCL2 CCL23 CCL3 CCL3L1 CCL3L3 CCL4 CCL4L1 CCL4L2 CCL5 CCL7 CCL8 CCR10 CCR7 CCT6B CD300LG CDC27 CDC6 CDK12 CDK5R1 CFAP97D1 CISD3 CNP CNTD1 CNTNAP1 COA3 COASY COPRS CPD CRHR1 CRLF3 CSF3 CWC25 DBF4B DCAKD DDX52 DHRS11 DHX58 DHX8 DNAAF19 DNAJC7 DUSP14 DUSP3 EFCAB13 EFTUD2 EIF1 EPOP ERBB2 ETV4 EVI2A EVI2B EZH1 FAM171A2 FBXL20 FBXO47 FKBP10 FMNL1 FNDC8 FZD2 G6PC1 G6PC3 GAS2L2 GAST GFAP GGNBP2 GHDC GJC1 GJD3 GOSR1 GOSR2 GPATCH8 GPR179 GRB7 GRN GSDMA GSDMB HAP1 HCRT HDAC5 HEATR9 HEXIM1 HEXIM2 HIGD1B HNF1B HROB HSD17B1 HSPB9 IFI35 IGFBP4 IKZF3 ITGA2B ITGB3 JUP KANSL1 KAT2A KCNH4 KIF18B KLHL10 KLHL11 KPNB1 KRT10 KRT12 KRT13 KRT14 KRT15 KRT16 KRT17 KRT19 KRT20 KRT222 KRT23 KRT24 KRT25 KRT26 KRT27 KRT28 KRT31 KRT32 KRT33A KRT33B KRT34 KRT35 KRT36 KRT37 KRT38 KRT39 KRT40 KRT9 KRTAP1-1 KRTAP1-3 KRTAP1-4 KRTAP1-5 KRTAP16-1 KRTAP17-1 KRTAP2-1 KRTAP2-2 KRTAP2-3 KRTAP2-4 KRTAP29-1 KRTAP3-1 KRTAP3-2 KRTAP3-3 KRTAP4-1 KRTAP4-11 KRTAP4-12 KRTAP4-2 KRTAP4-3 KRTAP4-4 KRTAP4-5 KRTAP4-6 KRTAP4-7 KRTAP4-8 KRTAP4-9 KRTAP9-1 KRTAP9-2 KRTAP9-3 KRTAP9-4 KRTAP9-6 KRTAP9-7 KRTAP9-8 KRTAP9-9 LASP1 LASP1NB LHX1 LIG3 LINC02210-CRHR1 LRRC37A LRRC37A2 LRRC37B LRRC3C LRRC46 LSM12 LYZL6 MAP3K14 MAPT MED1 MED24 MEIOC MEOX1 MIEN1 MLLT6 MLX MMP28 MPP2 MPP3 MRM1 MRPL10 MRPL45 MSL1 MYL4 MYO19 MYO1D NAGLU NAGS NBR1 NEUROD2 NF1 NKIRAS2 NLE1 NMT1 NPEPPS NR1D1 NSF NT5C3B ODAD4 OMG ORMDL3 OSBPL7 P3H4 PCGF2 PEX12 PGAP3 PGBDF PIGW PIP4K2B PLCD3 PLEKHH3 PLEKHM1 PLXDC1 PNMT PPP1R1B PPY PSMB3 PSMC3IP PSMD11 PSMD3 PSME3 PTGES3L PTGES3L-AARSD1 PYY RAB11FIP4 RAB5C RAD51D RAMP2 RAPGEFL1 RARA RASL10B RDM1 RETREG3 RFFL RHBDL3 RHOT1 RND2 RNF135 RPL19 RPL23 RPL27 RPRML RUNDC1 RUNDC3A SCRN2 SLC25A39 SLC35G3 SLC4A1 SLFN11 SLFN12 SLFN12L SLFN13 SLFN14 SLFN5 SMARCE1 SOCS7 SOST SP6 SPACA3 SPATA32 SPMAP1 SPPL2C SRCIN1 STAC2 STARD3 STAT3 STAT5A STAT5B STH SUZ12 SYNRG TADA2A TAF15 TBC1D3 TBC1D3B TBC1D3C TBC1D3E TBC1D3F TBC1D3G TBC1D3H TBC1D3I TBC1D3K TBC1D3L TBKBP1 TBX21 TCAP TEFM THRA TMEM101 TMEM106A TMEM132E TMEM98 TMUB2 TNS4 TOP2A TUBG1 TUBG2 UBTF UNC45B UTP6 VAT1 VPS25 WIPF2 WNK4 WNT3 WNT9B ZNF207 ZNF385C ZNF830 ZNHIT3 ZPBP2
Column: Table_5.xlsx-C2_del_genes_conf_90-17q21_2
Caption: Through the description of the entire cluster of CNV landscapes ( Figure **5**)  Click here for additional data file

Paper: PMC9339643 (part 2 of 4)
